Paper: PMC3665686
Gene lists read by software from the paper's tables and supplementary files (Rummagene). Names were converted to human gene symbols, whatever the organism studied; row order is not kept.

Column: pone.0064802.s003.doc-0-Variant_1_1
Caption: results for all 105 tests performed for each of the interactions are shown in **Table S2**  Pair-wise epistatic interaction tests between variants in GAB2 , APOE , BIN1 , CLU , CR1 and PICALM . (DOC)  Click here for additional data file
Genes (6): APOE BIN1 CLU CR1 GAB2 PICALM

Column: pone.0064802.s003.doc-0-Variant_2_1
Genes (5): APOE BIN1 CLU GAB2 PICALM
